Gene lists read by software from the paper's tables and supplementary files (Rummagene). Names were converted to human gene symbols, whatever the organism studied; row order is not kept.

Genes (8): HLA-DRB1, HLA-DPA1, HLA-B, HLA-A, HLA-C, HLA-DQA1, HLA-DQB1, HLA-DPB1
Column: 41467_2021_21541_MOESM4_ESM.xlsx-Data_S1-Supplementary_Data_1_Imputation_accuracy_in_each_allele_frequency_bin
Caption: Supplementary Data 1

Paper: PMC7904773
